Gene lists read by software from the paper's tables and supplementary files (Rummagene). Names were converted to human gene symbols, whatever the organism studied; row order is not kept.

Genes (13): SMAD4 ING5 ITGA5 RHOC CCNG1 FOXO3 SOX4 PTEN RUNX1 SP1 MTMR6 KEAP1 BAG5
Column: main.nxml--Targets

Genes (6): YAP1 BMI1 KEAP1 APAF1 AKT3 PTEN
Column: mmc2.docx-0-Target
Caption: Multimedia component 2

Paper: PMC9485269
